Source: Rummagene, which extracts columns of genes from supplementary tables. Genes are given as human symbols even where the study used another organism, and not in the table's order.

Genes (51): ABL1 AKT1 ALK APC ATM BRAF CDH1 CDKN2A CSF1R CTNNB1 EGFR ERBB2 ERBB4 ESR1 EZH2 FBXW7 FGFR1 FGFR2 FGFR3 FLT3 GNA11 GNAQ GNAS HNF1A HRAS IDH1 IDH2 JAK2 JAK3 KDR KIT KRAS MET MLH1 MPL NOTCH1 NPM1 NRAS PDGFRA PIK3CA PTEN PTPN11 RB1 RET SMAD4 SMARCB1 SMO SRC STK11 TP53 VHL
Column: NIHMS77762-supplement-Supplementary_Data_1.xlsx-no-Neutral_FREQ-Unnamed_0; NIHMS77762-supplement-Supplementary_Data_1.xlsx-no-Neutral_indels-Unnamed_0; NIHMS77762-supplement-Supplementary_Data_1.xlsx-no-Neutral_fractionSamples-Unnamed_0
Caption: regulatory regions (Fig. 1A, primary n=39, and metastatic n=16) (Fig. 1A, Supplementary Table 1-2, **Supplementary Data 1**)

Paper: PMC6130800
